Paper: PMC9094446
Gene lists read by software from the paper's tables and supplementary files (Rummagene). Names were converted to human gene symbols, whatever the organism studied; row order is not kept.

Column: fimmu-13-840976.nxml--Parameter
Caption: D1, but positively correlated with mRNA levels of IFNA2 and IL18 on D3 ( **Table 6**)  Correlation of early gene expression with antigen-specific CD8+ T cell responsesSpearman Correlation arD1 DEGSERPING1C3AR1IL1RNTNFAIP6PLAURFPR2SOCS3OAS1TNFSF10CCR1LILRA3IFITM1ARG2CD82IRF7IFI35NFKBIACSF3RDDIT3GP1BBCLUTNFAIP3IL1RL1HLA-DMAKITD1 Shared Pathway Genes cIL2RACSF2RBFCGR1ADUSP4HLA-DQB1HLA-DRB1D1 Cytokine Genes dIFNA2IL6IL18IFNGMCP1D1 Cytokine ProteinsIFN-αIL-6IL-18IFN-γMCP-1IL-1RAD3 DEGBCL2L1ILR2D3 Shared Pathway GenesHLA-CD3 Cytokine GenesD3 Cytokine Proteins
Genes (38): ARG2 BCL2L1 C3AR1 CCL2 CCR1 CD82 CLU CSF2RB CSF3R DDIT3 DUSP4 FCGR1A FPR2 GP1BB HLA-C HLA-DMA HLA-DQB1 HLA-DRB1 IFI35 IFITM1 IFNA2 IFNG IL18 IL1RN IL2RA IL33R IL6 IRF7 KIT LILRA3 NFKBIA OAS1 PLAUR SERPING1 SOCS3 TNFAIP3 TNFAIP6 TNFSF10
